Source: Rummagene, which extracts columns of genes from supplementary tables. Genes are given as human symbols even where the study used another organism, and not in the table's order.

Genes (11): RPS13, RPS17, RPS20, RPS15, RPS16, RPS18, RPS19, RPS24, RPS23, RPS21, RPS25
Column: CP-027-D5CP02019K-s001.pdf-2-S10

Genes (15): RPS13, RPS18, RPS21, RPS25, RPS27, RPS16, RPS24, RPS19, RPS5, RPS26, RPS15, RPS20, RPS17, RPS23, RPS28
Column: CP-027-D5CP02019K-s001.pdf-3-S1

Paper: PMC12308818
